Paper: PMC11471398
Gene lists read by software from the paper's tables and supplementary files (Rummagene). Names were converted to human gene symbols, whatever the organism studied; row order is not kept.

Column: CPR-57-e13663-s001.docx-0-Gene
Genes (9): ALPL, BGLAP, COL1A1, GAPDH, GCLC, GCLM, GSS, RUNX2, SLC7A11
